Paper: PMC11593348
Source: Rummagene, which extracts columns of genes from supplementary tables. Genes are given as human symbols even where the study used another organism, and not in the table's order.

Column: ijms-25-11988.nxml-Table_1-Gene_Name
Genes (10): KERA RYR3 CAMTA2 AEBP1 NFIX SSC5D HIF3A DLC1 COL1A1 MYH7B
